Paper: PMC12211745
Gene lists read by software from the paper's tables and supplementary files (Rummagene). Names were converted to human gene symbols, whatever the organism studied; row order is not kept.

Column: 12864_2025_11747_MOESM7_ESM.xlsx-Sheet1-Suppl_Table_7
Genes (72): ABCA5, ABCC3, ADAMTS6, ADRB2, AEBP1, AKR1C1, ANGPT2, APOL1, C1S, CA2, CD36, CLTCL1, COL10A1, COL1A1, COL1A2, COL4A1, COMP, CP, CSTA, CXCL11, DUSP10, EFEMP1, F13A1, F3, FGF1, FNDC4, FYN, GRIA2, HIP1R, IER5, IGFBP7, INHBA, KCNJ2, KLHL3, LUM, MFAP5, MGLL, MMP10, MMP11, MMP12, MMP13, MMP2, MYLK, NRN1, OLFML2A, P2RY6, PDGFC, PDZK1IP1, PLXND1, PON3, POSTN, PTHLH, RGS5, RPS6KA6, S100A4, SH3BGR, SHOX2, SLC16A2, SLC22A4, SLCO2A1, SPARC, STAG3, STEAP4, SULF1, TFPI2, TIMP3, TLR2, TNFRSF11B, TNFRSF17, TNFSF4, TPM2, ZNF750

Column: 12864_2025_11747_MOESM7_ESM.xlsx-Sheet1-Unnamed_1
Genes (58): ABCA5, ABCA6, ABCB1, ABCC8, ATP10A, ATP10D, ATP6V0A4, CCDC15, CDC25A, CDH13, CDKL3, CP, CXCL14, CXXC4, CYP26A1, DACH1, DNAH7, ELF5, EPN3, ERBB4, FBP1, FLRT3, GATA2, GMPR, GRIA2, HOOK1, IGFBP3, ITGBL1, MCF2L, MMP11, MSMB, NUAK1, PDCL, PIGZ, PIP, POGZ, PPM1H, PRLR, PTPN4, PVALB, RAD54B, RASGRP3, RECK, SCGB1D2, SCGB2A2, SLC16A6, SLCO2A1, SNPH, SRD5A1, ST3GAL2, STK10, SYT1, SYT13, TEK, TFCP2L1, TGM2, ZNF135, ZNF365
